Paper: PMC4354143
Gene lists read by software from the paper's tables and supplementary files (Rummagene). Names were converted to human gene symbols, whatever the organism studied; row order is not kept.

Column: srep08927-s1.doc-1-Table_S2_Primer_information_for_confirmation_of_EYS_mutations_1
Caption: Supplementary InformationSupplementary information file
Genes (5): EYS, GNAT2, RHO, NPHP1, RPGRIP1L
